Paper: PMC7328721
Source: Rummagene, which extracts columns of genes from supplementary tables. Genes are given as human symbols even where the study used another organism, and not in the table's order.

Column: v1.xml-Table_3-Gene
Genes (42): TCF7L1, MAPK10, PRKCA, TCF7L2, WNT7B, VANGL2, WNT10B, RHOA, CCND2, SFRP1, CSNK1E, WNT9B, PPP2R5C, CTNNB1, TCF7, SMAD2, DVL1, PRKACA, DVL3, MAPK8, PRICKLE2, WNT1, RAC1, PRKCG, CHP2, WNT3A, FBXW11, FRAT2, CSNK2B, CAMK2A, NKD1, WNT5B, PLCB4, PPARD, CAMK2G, DAAM1, TBL1X, AXIN1, FZD4, BTRC, DAAM2, WNT5A
